Paper: PMC11294993
Source: Rummagene, which extracts columns of genes from supplementary tables. Genes are given as human symbols even where the study used another organism, and not in the table's order.

Column: pnas.2314760121.sd02.xlsx-RhBGCell_NFKBtargets-Gene_upper
Genes (111): HSP90AA1, CCL5, SERPINE2, BDNF, INHBA, MYLK, EPHA1, PGLYRP1, IL1RN, HOXA9, REL, CAV1, AHCTF1, FOS, F3, IL2, CALCB, PIM1, NOS1, THBS1, FCGRT, BAX, APOD, DUSP1, APOBEC2, CREB3, THBS2, CSF1, ATP1A2, ORM1, TAP1, S100A10, TLR2, LEF1, IL11, FAS, ART1, PRDM1, MMP9, BCL2L1, PLAU, CXCL9, EGR1, PLK3, ADAM19, SLC16A1, DIO2, ST6GAL1, DMP1, TNFAIP2, S100A6, CCND3, CDK6, PTGES, LIPG, AR, BLNK, GCNT1, KCNK5, NOD2, HAS1, PTHLH, EGFR, PTAFR, SCNN1A, UPP1, NRG1, PPARGC1B, MDK, C3, COL1A2, PTGS2, ADORA1, HIF1A, ENO2, TICAM1, EDN1, PSMB9, DCTN4, NPY1R, S100A4, TNFSF15, HSD11B2, LAMB2, TAPBP, SAA2, BGN, PLCD1, ALOX5, BCL2, NFKBIZ, VEGFC, TIFA, NFKBIE, CCND2, CD80, GNAI2, PTGDS, SOX9, HMOX1, TNC, NR3C1, IRF2, BMP4, LBP, CDKN1A, PAX8, SPP1, CD44, GATA3, HGF

Column: pnas.2314760121.sd02.xlsx-MyD88Cell_NFKBtargets-Gene_upper
Genes (140): THBS2, VPS53, ADAM19, PTPN1, CXCL5, PTGS2, PRKCD, GCLM, PAX8, ALOX12, EGFR, KCNK5, IL1RN, CCND2, PTHLH, HGF, S100A6, CD83, TAP1, PGK1, INHBA, STAT5A, SAT1, TICAM1, CCL17, PYCARD, UBE2M, TRAF1, EDN1, MMP9, YY1, SDC4, IL6, TNFAIP3, HPSE, GCNT1, NFKBIA, TNC, MYC, BAX, NFKBIZ, CEBPD, REV3L, BMI1, CDK6, IGFBP2, FN1, NQO1, SKP2, SENP2, ARFRP1, TRAF2, CAV1, JUNB, PTGES, ASS1, ALOX5, MYLK, ABCB9, ADORA1, IRF1, HMOX1, ART1, DMP1, PDGFB, CCND3, MYB, BNIP3, CLDN2, PDE7A, MTHFR, DIO2, AMACR, C3, NFKB1, MBP, TNFAIP2, LIPG, TNFSF15, EGR1, DUSP1, NR3C1, PSME1, IER2, CXCL1, GCLC, CTSB, ERBB2, FOS, SOD1, SNAI1, CCR7, CFLAR, TERT, SLC6A6, NFKBIE, PTX3, XDH, S100A10, CCL5, SLC3A2, VCAM1, BLNK, F11R, IL15, IRF7, NRG1, NFKB2, UCP2, CCND1, HIF1A, ORM1, BCL2L11, THBS1, LGALS3, PPP5C, DPYD, PTGDS, PGLYRP1, UPP1, TRPC1, SLC16A1, APOE, CASP4, FAS, SERPINE2, PTS, S100A4, TAPBP, TLR2, VIM, NUAK2, DCTN4, NOS1, IL11, CD44, BMP4, PSMB9, BCL2, LBP
